Paper: PMC11321891
Source: Rummagene, which extracts columns of genes from supplementary tables. Genes are given as human symbols even where the study used another organism, and not in the table's order.

Column: AV2024-2197725.nxml-Table_1-Sample_ID; AV2024-2197725.nxml-Table_3-Sample_ID
Genes (5): KRT16 KRT23 KRT4 KRT76 KRT82
